Source: Rummagene, which extracts columns of genes from supplementary tables. Genes are given as human symbols even where the study used another organism, and not in the table's order.

Genes (12): CCNE2, CEP55, E2F8, EZH2, FBXO32, KIF14, PRR11, SEMA6A, SLIT2, STIL, TOP2A, ZBTB16
Column: OMCL2021-9978206.nxml--DEmRNAs
Caption: three genes (including CEP55, KIF14, and PRR11) predicted a poor prognosis in LUAD patients (**Table 2**)  Univariate Cox analysis of DEmRNAs within protein-protein interaction networkTOP2ACEP55E2F8CCNE2KIF14EZH2STILPRR11SLIT2ZBTB16FBXO32SEMA6A

Paper: PMC8421160
